Paper: PMC11322510
Source: Rummagene, which extracts columns of genes from supplementary tables. Genes are given as human symbols even where the study used another organism, and not in the table's order.

Column: Data_Sheet_1.pdf-0-Gene_name
Genes (8): AACS ACCS APOA1 APOA5 APOC3 EIF4EBP1 HMGCR OXCT1
